Paper: PMC5471186
Gene lists read by software from the paper's tables and supplementary files (Rummagene). Names were converted to human gene symbols, whatever the organism studied; row order is not kept.

Column: 41598_2017_Article_3687.nxml--Gene_symbol
Caption: The replication by dPCR showed very similar results to those found by RNAseq (Table **2**)  Replication of 38 genes in RNAseq samples and validation in independent cohortFCPTHLHANXA3NPPCANXA10DIRAS3BMP2ABCG2TMTC2TMEM35RGS2ZSCAN31MGST1ESM1KLN5DHRS3FRMD3ID1EPHA4HAPLN1RDH10EPHB2IL17RDSMAD9GULP1DDR2TBX18ADAMTS7PDK1PFKFB4ID4SYNE3CA12MOCOSITGA7ST6GALNAC5KCNE4MYO18BC10orf10
Genes (37): ABCG2, ADAMTS7, ANXA10, ANXA3, BMP2, CA12, DDR2, DEPP1, DHRS3, DIRAS3, EPHA4, EPHB2, ESM1, FRMD3, GULP1, HAPLN1, ID1, ID4, IL17RD, ITGA7, KCNE4, MGST1, MOCOS, MYO18B, NPPC, PDK1, PFKFB4, PTHLH, RDH10, RGS2, SMAD9, ST6GALNAC5, SYNE3, TBX18, TMEM35A, TMTC2, ZSCAN31
